Source: Rummagene, which extracts columns of genes from supplementary tables. Genes are given as human symbols even where the study used another organism, and not in the table's order.

Genes (6): CD36 ITPR1 PPARA PPARGC1A TPCN1 TPCN2
Column: pone.0037505.pdf-2-Unnamed_0

Paper: PMC3368932
